Paper: PMC12318345 (part 1 of 2)
Source: Rummagene, which extracts columns of genes from supplementary tables. Genes are given as human symbols even where the study used another organism, and not in the table's order.

Column: mmc2.xlsx-Sheet_1-SYMBOL
Genes (2144): AADAC, ABCA10, ABCA12, ABCA13, ABCA3, ABCA9, ABCB1, ABCB11, ABCB4, ABCC10, ABCC11, ABCC2, ABCC3, ABCC9, ABCD2, ABCG4, ABHD4, ABL2, ABT1, ACADS, ACAN, ACD, ACE, ACE2, ACLY, ACOX1, ACP3, ACTB, ACTBL2, ACTN1, ACTR3C, ACVR1B, ACYP2, ADA2, ADAM11, ADAM19, ADAM21, ADAM22, ADAMTS10, ADAMTS13, ADAMTS18, ADAMTS2, ADAMTS5, ADAMTS6, ADAMTS9, ADARB1, ADCK1, ADCY8, ADGRE1, ADGRE2, ADGRF3, ADGRG1, ADGRG3, ADGRG4, ADGRL2, ADGRL3, ADGRL4, ADGRV1, ADH6, ADIPOR1, AFAP1L2, AFDN, AFF3, AGBL2, AGBL4, AGMO, AGO1, AGO3, AGPS, AHNAK, AHNAK2, AKAP12, AKAP17A, AKAP3, AKAP6, AKR1A1, AKTIP, ALAS2, ALDH18A1, ALDH1A2, ALDH6A1, ALG10, ALG14, ALOXE3, ALPK2, ALPK3, AMBRA1, AMER1, AMOT, AMOTL2, AMPH, AMY2B, ANGPT1, ANGPTL5, ANK1, ANK2, ANK3, ANKFN1, ANKFY1, ANKHD1, ANKLE2, ANKRD11, ANKRD12, ANKRD13D, ANKRD17, ANKRD2, ANKRD30B, ANKRD33B, ANKRD35, ANKS1B, ANKS6, ANO1, ANO2, ANO4, ANO7, AOC1, AOC2, AOC3, AP1M1, AP2M1, AP5M1, APC2, APOB, APOBEC3F, APP, APPBP2, AQR, AR, AREL1, ARHGAP17, ARHGAP20, ARHGAP22, ARHGAP25, ARHGAP33, ARHGAP4, ARHGAP9, ARHGEF12, ARHGEF18, ARHGEF26, ARHGEF9, ARID1A, ARID1B, ARL1, ARMCX5, ARNT, ARNT2, ARRB2, ARRDC2, ARSD, ARSG, ASAH2, ASB14, ASB4, ASB5, ASCC2, ASPHD2, ASPM, ASPRV1, ASTN1, ASXL1, ASXL2, ATAD5, ATF7IP, ATG16L1, ATM, ATOSA, ATP10B, ATP12A, ATP13A4, ATP1A3, ATP2A1, ATP2B1, ATP6AP2, ATP6V1B1, ATP8A1, ATP8B2, ATR, ATXN10, AUP1, AUTS2, AVPR2, B3GALNT2, B3GALT2, B3GALT4, B4GALNT4, B4GALT1, BAAT, BAP1, BARD1, BARHL2, BAZ1B, BAZ2A, BBOF1, BBS2, BCL2L11, BCLAF1, BCOR, BCORL1, BEND3, BGN, BHLHE40, BIRC2, BIRC6, BIRC7, BLNK, BLTP1, BLTP2, BMP5, BMPER, BMPR1A, BMPR1B, BPNT2, BPTF, BRAF, BRCA1, BRCA2, BRD9, BRIP1, BRWD1, BRWD3, BTBD3, BTG4, BTN2A1, BTN2A2, BTNL8, C10orf67, C11orf24, C14orf39, C19orf44, C19orf47, C19orf53, C2, C2CD2, C2CD3, C2orf78, C3AR1, C4A, C5, C6orf89, C7, C8orf34, CABIN1, CABP1, CACNA1A, CACNA1B, CACNA1C, CACNA1E, CACNA1G, CACNA2D1, CACNA2D3, CACNA2D4, CADPS, CALB1, CALCR, CALM2, CALM3, CAMK1, CAMK2D, CAMKK2, CAMSAP2, CAMTA1, CAMTA2, CANT1, CAP2, CAPZA1, CARD10, CARMIL2, CASP2, CASR, CASS4, CASZ1, CATSPERB, CATSPERE, CATSPERG, CBARP, CBX1, CBX4, CC2D1B, CCDC141, CCDC149, CCDC17, CCDC191, CCDC22, CCDC61, CCDC62, CCDC88C, CCHCR1, CCNB3, CCNI2, CCR1, CCR5, CD163L1, CD22, CD244, CD44, CDC123, CDC14B, CDC42SE1, CDCA5, CDCP1, CDH10, CDH11, CDH12, CDH18, CDH24, CDH3, CDH7, CDHR1, CDK4, CDKL5, CDKN2C, CDYL2, CEBPA, CEBPZ, CEMIP2, CENPE, CENPF, CEP104, CEP135, CEP164, CEP290, CERKL, CERS3, CERS5, CES3, CFAP251, CFAP43, CFAP47, CFAP52, CFAP54, CFAP91, CFB, CFH, CHAF1A, CHAMP1, CHD4, CHD5, CHD6, CHD7, CHIT1, CHKA, CHL1, CHML, CHMP4C, CHPF, CHRM3, CHRNA10, CHRNA3, CHRNB2, CHST13, CHST4, CHST5, CIAO1, CKAP5, CLCA2, CLCN5, CLDN4, CLIP4, CLN6, CLVS1, CMBL, CNBD1, CNGB3, CNKSR2, CNOT1, CNOT2, CNOT6L, CNOT9, CNR1, CNRIP1, CNTNAP2, CNTNAP3, COA6, COG2, COG4, COG7, COL11A1, COL12A1, COL14A1, COL15A1, COL18A1, COL1A1, COL1A2, COL21A1, COL3A1, COL4A2, COL4A3, COL4A4, COL4A6, COL5A2, COL5A3, COL6A1, COL6A3, COL6A6, COL7A1, COLGALT1, COMMD3, COMMD4, COPA, COQ3, CORIN, CPB1, CPE, CPEB2, CPED1, CPNE8, CPOX, CPS1, CPSF2, CPT1A, CRACDL, CRYBG1, CSE1L, CSF1, CSMD1, CSMD2, CSNK1G1, CSPG4, CTH, CTNNB1, CTNND1, CTNS, CTSA, CTSS, CUBN, CUL4B, CUL7, CUX1, CWF19L2, CX3CL1, CXXC1, CYB5R5, CYLD, CYP24A1, CYP2F1, CYP2W1, CYP3A4, CYP3A5, CYP3A7, CYP4B1, CYP8B1, DAB2IP, DACT3, DAG1, DAGLA, DALRD3, DARS1, DBH, DBNDD1, DCAF12, DCAF5, DCAF8L1, DCDC2, DCHS1, DCHS2, DCLK1, DCLK3, DCT, DCX, DDA1, DDHD1, DDX11, DDX19B, DDX28, DDX3Y, DDX60, DDX60L, DEAF1, DENND3, DENND4A, DENND4B, DENND5B, DEPDC5, DESI2, DGCR2, DGKD, DGKH, DGKI, DHFR, DHX29, DHX33, DHX36, DIP2B, DIS3L, DISC1, DISP1, DKK2, DLC1, DLEC1, DLG2, DLG3, DLGAP1, DLL1, DMBT1, DMRT2, DMXL2, DNAAF2, DNAAF8, DNAH10, DNAH14, DNAH17, DNAH2, DNAH3, DNAH5, DNAH6, DNAH7, DNAH8, DNAH9, DNAI1, DNAI7, DNAJC13, DNAJC6, DNASE1L1, DNER, DNHD1, DNM2, DNM3, DNMBP, DOCK4, DOCK7, DOCK8, DOLPP1, DONSON, DOP1A, DPF1, DPH6, DPP6, DPYD, DPYS, DPYSL2, DR1, DRAP1, DRC7, DRC8, DRP2, DSC1, DSCAM, DSE, DSG2, DSP, DST, DTWD1, DUOX2, DUSP19, DYNC1H1, DYNC1LI1, DYSF, DZIP3, E4F1, EBNA1BP2, ECEL1, ECI1, EDA, EDC3, EDNRB, EEF1A1, EFCAB5, EFS, EGF, EGFLAM, EHD1, EIF2AK3, EIF2D, EIF3K, EIF3L, EIF4ENIF1, EIF4G1, EIF4G3, ELAPOR1, ELAVL4, ELF4, ELFN2, ELL2, ELMOD2, ELOB, EMB, EMC1, EME1, EMILIN1, EML2, ENAM, ENGASE, ENKUR, ENPEP, ENTPD1, ENTPD4, ENTPD6, ENTPD7, ENTREP1, EPB41, EPB41L1, EPC1, EPHA4, EPHB1, EPHB3, EPM2A, EPRS1, ERBB4, ERBIN, ERC1, ERCC3, ERCC5, ERCC6L, ERI1, ERICH3, ERLEC1, ERMN, ERP44, ESPN, ESRRA, ESYT1, ESYT3, EVA1C, EVC2, EVI5, EVPL, EXOC2, EXOC3, F8, FAABTP, FAAH, FAAH2, FADS3, FAF1, FAF2, FAHD1, FAHD2B, FAM107B, FAM120B, FAM184A, FAM186A, FAM187A, FAM20B, FAM227A, FAM227B, FAM234B, FAP, FASN, FASTKD5, FAT1, FAT2, FAT3, FAT4, FBN2, FBN3, FBRS, FBXO31, FBXO32, FBXO39, FBXO41, FBXO42, FCGBP, FCHO1, FDX2, FERMT1, FFAR3, FGD2, FGD6, FGF12, FGF7, FGFR3, FGFR4, FHIP1B, FHOD1, FHOD3, FIBIN, FIGN, FIRRM, FKBP5, FKRP, FLG, FLG2, FLII, FLNB, FLNC, FLRT2, FLT1, FLT3LG, FLT4, FMO4, FN3K, FOCAD, FOXC1, FOXD4, FOXK1, FPGT-TNNI3K, FRAT2, FREM1, FREM2, FRG1, FRMD4A, FRMPD3, FRMPD4, FRRS1, FRY, FSAF1, FSIP2, FST, FSTL5, FUBP3, FUT3, FYB1, FYCO1, FZD1, GAA, GAB2, GAB3, GABRA2, GABRG3, GADL1, GAK, GALNTL6, GAS2L2, GAS6, GBF1, GBP4, GBP7, GCC1, GCN1, GDAP1, GDF5, GDF9, GDI2, GDPD5, GEMIN4, GFUS, GIGYF1, GJB3, GLCE, GLDN, GLG1, GLI2, GLIPR1, GLRB, GLS, GLYR1, GMPPB, GNAI2, GNAL, GNL3L, GNPTAB, GOLGA2, GOLGA3, GOLGA4, GOLGA8R, GON4L, GOSR1, GPATCH8, GPC4, GPC5, GPCPD1, GPD2, GPM6A, GPR137C, GPR19, GPR82, GPR83, GPR87, GPRASP1, GPRIN1, GPRIN3, GRAMD4, GRB10, GRB7, GRHL2, GRIA2, GRID1, GRIK2, GRIN3B, GRIP1, GRIP2, GRM1, GRM5, GRM8, GRPR, GRTP1, GTPBP3, GUCY1A1, GUCY2C, GYPE, GYS1, H2BC7, HACL2, HAP1, HAPLN3, HAPSTR1, HASPIN, HCN1, HDAC4, HDAC5, HDAC9, HDGF, HDX, HECTD1, HECW1, HEG1, HELLS, HELZ2, HEPACAM2, HERC4, HFM1, HINFP, HIVEP1, HIVEP3, HLA-A, HLA-DQA1, HLA-DRB1, HLCS, HMCN1, HMGCR, HNRNPCL1, HNRNPL, HOXA7, HOXD10, HPCA, HS3ST4, HS6ST1, HSD17B14, HSF4, HSP90AB1, HSPA4, HSPA4L, HSPBAP1, HTR1F, HTR4, HTT, HYDIN, ICA1, ICAM3, ICE1, ICE2, ID2, IFNLR1, IFT56, IFT80, IGFN1, IGSF1, IGSF10, IGSF3, IL12A, IL12RB2, IL16, IL1R1, IL24, IL37, IL4R, IL7R, IMMP2L, IMPA1, IMPDH2, IMPG1, IMPG2, INHBB, INO80D, INO80E, INPP5B, INPP5K, INSC, INSYN2B, INTS14, INTS2, INTS7, INTS8, INVS, IP6K2, IPO13, IPO9, IQCH, IRAG2, IRF9, ISLR2, ITGA11, ITGA2, ITGA4, ITGA5, ITGAL, ITGAM, ITGAV, ITGB1BP1, ITGB2, ITGB3, ITIH5, ITK, ITM2B, ITPR2, ITSN2, JAG1, JAKMIP2, JCAD, JPH1, JRKL, KALRN, KANK2, KANSL1L, KAT8, KATNA1, KATNIP, KBTBD2, KCNB2, KCND2, KCNH5, KCNJ11, KCNJ15, KCNJ3, KCNQ3, KCNS1, KCNT2, KCNU1, KCP, KCTD16, KCTD18, KDM3B, KDM4A, KDM5A, KDM6B, KDR, KHDRBS3, KHK, KHNYN, KIAA1549, KIDINS220, KIF13A, KIF19, KIF1A, KIF1B, KIF20B, KIF26B, KIF27, KIF3B, KIF5A, KIF5C, KLF13, KLF17, KLF3, KLHL13, KLHL15, KLHL17, KLHL25, KLHL26, KLK11, KMT2A, KMT2D, KNDC1, KNSTRN, KPNA2, KPNA5, KRT15, KRT23, KRT40, KRT8, KRT80, KY, L1CAM, L3MBTL1, L3MBTL3, LAMA1, LAMA3, LAMA4, LAMA5, LAMB2, LARP1B, LARS1, LATS2, LCLAT1, LCTL, LDAH, LDB3, LDHAL6B, LEKR1, LEMD2, LGALS9, LGSN, LIFR, LIG1, LIMCH1, LIMD1, LINGO4, LINS1, LMBR1L, LMF1, LMLN, LMOD2, LMTK2, LONRF2, LONRF3, LOXL3, LPAR1, LPAR6, LPCAT4, LPIN3, LRBA, LRCH1, LRCH2, LRFN5, LRGUK, LRIG1, LRIG3, LRP1B, LRP2, LRP3, LRP4, LRPPRC, LRRC37A3, LRRC4C, LRRC66, LRRIQ1, LRRIQ3, LRRK1, LRTM3, LSM8, LTB4R2, LTBP2, LTF, LUC7L, LVRN, LY75, LYSMD2, MAB21L1, MAB21L2, MACF1, MAGEA3, MAGEB16, MAGEB6, MAGEC1, MAGEC2, MAGED2, MAGI1, MAGI2, MAGOHB, MAK, MALL, MAMLD1, MAN1A1, MAN2A2, MAN2B1, MAN2B2, MANEA, MAP1S, MAP2K1, MAP2K3, MAP3K10, MAP3K13, MAP3K2, MAP3K21, MAP3K4, MAP3K9, MAPK1IP1L, MAPT, MARCHF10, MASP1, MAST4, MAT2B, MATCAP1, MATN2, MAZ, MBD5, MBOAT4, MCCC1, MCF2L2, MCIDAS, MCM2, MCMBP, MDC1, MDN1, ME1, MECP2, MED12, MED12L, MED13, MED15, MED9, MEF2D, MEGF11, MEIOC, MEIS1, MERTK, METTL13, METTL22, METTL8, MEX3C, MFAP3L, MFF, MFN2, MFSD6, MGA, MGAM, MGAT3, MIA2, MIB2, MID1, MIDN, MIF4GD, MISO1, MISP, MKI67, MKRN3, MLC1, MLH1, MLLT1, MME, MMP1, MMP14, MMRN1, MNS1, MOB3C, MOCS1, MOG, MON2, MORC4, MPDZ, MPHOSPH9, MPP7, MRM1, MROH2A, MRPL11, MRPS22, MRPS27, MRPS9, MRS2, MS4A6E, MSMO1, MSN, MST1R, MTIF2, MTMR11, MTPAP, MTRF1, MTUS1, MTUS2, MUC12, MUC16, MUC17, MUC2, MUC21, MUC3A, MUC4, MUC6, MXD1, MXRA5, MYBL2, MYH11, MYH13, MYH2, MYH4, MYH6, MYH7, MYH7B, MYH9, MYL6B, MYLK, MYO10, MYO15A, MYO18B, MYO19, MYO3A, MYO3B, MYO5B, MYO5C, MYO7A, MYO9A, MYOCD, MYORG, MYPN, MYPOP, NAA25, NAAA, NAALADL2, NAIF1, NALCN, NANS, NAP1L2, NARS1, NAV2, NBAS, NBEA, NBPF14, NBPF15, NBR1, NCAPH, NCF2, NCKAP5, NCOA2, NCOA6, NCOR1, NCOR2, NDC80, NEB, NEBL, NECTIN4, NEK11, NEK4, NEK8, NEO1, NF1, NFAT5, NFATC1, NFATC2IP, NFATC4, NFE2L1, NFIA, NFIB, NFKB1, NFYC, NID1, NID2, NIP7, NIPAL1, NIPBL, NLGN1, NLRP11, NLRP3, NLRP4, NLRP9, NME2, NOC4L, NOD1, NOD2, NOTCH1, NOTCH2, NOX4, NOX5, NPAP1, NPC1L1, NR5A2, NRBP2, NRCAM, NRDE2, NRG3, NRN1L, NRP1, NRXN2, NSD1, NSG2, NSMCE4A, NSUN7, NT5C, NT5C1B, NT5DC3, NTRK3, NUAK2, NUBP1, NUDT13, NUP188, NUP205, NUP214, NXF3, NYAP1, NYNRIN, OAS1, OAS2, OAS3, OBSCN, OLR1, OR14I1, OR1C1, OR2A14, OR2L13, OR2W3, OR6P1, OR8A1, OR9G1, ORC4, OSBPL10, OSER1, OSMR, OTOG, OTUD5, OTULINL, OTX1, OVCH1, OXGR1, P2RY14, P3H2, PA2G4, PABIR3, PABPC1, PADI1, PAFAH2, PAK5, PALB2, PALLD, PANK4, PAPLN, PAPPA2, PAQR4, PARD3, PARD3B, PARG, PARN, PARP9, PARPBP, PARVB, PATJ, PBX2, PCARE, PCCB, PCDH1, PCDH18, PCDH9, PCDHA10, PCDHA4, PCDHAC2, PCDHB11, PCDHB12, PCDHB3, PCDHB5, PCDHB7, PCDHGA1, PCDHGA11, PCDHGA2, PCDHGA4, PCDHGA9, PCDHGB1, PCDHGC3, PCED1B, PCLO, PCNX1, PDCD2L, PDE10A, PDE1C, PDE3B, PDE4A, PDE4DIP, PDE7B, PDGFB, PDGFC, PDGFD, PDIA4, PDPR, PDSS2, PDZD2, PEG10, PELP1, PEX14, PFAS, PFKFB3, PFN1, PGAP2, PGM5, PGR, PHC3, PHF11, PHF21A, PHKB, PHLDB2, PHLPP2, PHOSPHO2, PHTF2, PHYKPL, PI4KA, PI4KB, PIBF1, PIEZO2, PIGK, PIGU, PIH1D2, PIK3AP1, PIK3C2B, PIK3CA, PIK3CB, PIK3CG, PIK3R1, PIK3R5, PIM3, PIP5K1B, PITPNM2, PITRM1, PIWIL3, PKD1L1, PKN1, PKN2, PKN3, PKP1, PLA1A, PLA2G15, PLA2G6, PLCB1, PLCB2, PLCB4, PLCH2, PLCL1, PLD2, PLEKHH3, PLEKHM1, PLEKHN1, PLK4, PLS3, PLXNA3, PLXNA4, PLXNB2, PLXNC1, PMFBP1, PML, PMS2, PNPLA1, PNPLA6, PODN, POLH, POLK, POLR1A, POLR2A, POLR3E, POM121, POR, POT1, POTEG, PPCS, PPIG, PPIL2, PPIP5K1, PPM1D, PPM1E, PPM1F, PPP1R12B, PPP1R1C, PPP1R26, PPP2R5B, PPP3CA, PPP4R3B, PPP4R4, PPP6C, PPRC1, PRAMEF1, PRDM12, PRDM13, PRKCB, PRKDC, PRKG1, PRKN, PRMT1, PRMT9, PROSER1, PRPF18, PRPF40A, PRR11, PRR5L, PRRC2B, PRRC2C, PRSS12, PRSS35, PRSS8, PRTG, PRUNE2, PSD3, PSD4, PSG4, PSG8, PSMC2, PSMD1, PSMD13, PSMD14, PSME4, PTBP1, PTCD1, PTCH2, PTCHD1, PTGFR, PTH1R, PTPN22, PTPRB, PTPRG, PTPRM, PTPRN, PTPRN2, PWP2, PXK, PYGO2, PYHIN1, PYROXD2, PZP, QRICH2, QSOX2, RAB11FIP5, RAB1B, RAB30, RABGGTA, RAC1, RAD51AP1, RAD9A, RAG1, RAI2, RALGAPA1, RALGPS2, RANBP1, RANBP3, RANBP3L, RAPGEF5, RAPH1, RASGEF1A, RASGRP1, RASL12, RASSF1, RB1, RBFOX1, RBM12, RBM14, RBM25, RBM41, RBMX, RBPJ, RC3H1, RECQL5, RELCH, RELN, RERE, RETSAT, RFPL2, RFTN1, RFX1, RFX6, RGP1, RGPD4, RHBDL1, RHBDL3, RHOA, RHOBTB2, RHOC, RIMS2, RIN3, RIPK1, RIPOR2, RIPPLY3, RLF, RMI2, RNF10, RNF11, RNF115, RNF212B, RNF217, RNF220, RNF4, RNPEP, ROBO2, ROS1, RP1, RP1L1, RPAP1, RPGRIP1, RPL14, RPL22, RPL7, RPS27A, RPS29, RPS6, RPS6KA3, RPS6KA6, RPS6KL1, RPUSD3, RREB1, RRN3, RSBN1, RSL1D1, RSPH9, RTL1, RTL5, RTL9, RTN3, RTN4IP1, RUBCN, RUNDC3B, RXFP1, RXRA, RYR1, RYR2, RYR3, S100A10, S100A11, SACK1B, SACK1C, SAG, SALL1, SAMD4B, SAMD9L, SAP130, SATB1, SAXO6, SBF1, SCAF4, SCAF8, SCARA3, SCARA5, SCARB1, SCD5, SCG3, SCHIP1, SCMH1, SCML4, SCN10A, SCN11A, SCN2A, SCN4A, SCN5A, SCN7A, SCN8A, SCN9A, SCRIB, SCRN3, SCYL1, SCYL3, SDF4, SDK1, SDSL, SEC14L5, SEC16A, SEC24A, SEC31A, SEC31B, SEC63, SECISBP2L, SEL1L3, SEMA3G, SEMA5A, SEMA6B, SEMA6D, SENP7, SEPHS1, SERPINF2, SETBP1, SETD1B, SEZ6L2, SF3B6, SGF29, SGO2, SH2D2A, SH3BP4, SH3RF2, SH3TC1, SHANK3, SHC2, SHD, SHH, SHROOM3, SIDT1, SIGLEC1, SIGLEC10, SIK3, SIL1, SIN3A, SIPA1L1, SIRPB1, SIVA1, SKIC2, SKIC3, SLAMF9, SLC12A8, SLC15A2, SLC16A10, SLC16A7, SLC17A7, SLC1A2, SLC20A1, SLC20A2, SLC24A1, SLC25A28, SLC26A7, SLC26A9, SLC27A5, SLC2A14, SLC2A9, SLC30A8, SLC33A1, SLC35D1, SLC36A4, SLC38A1, SLC38A5, SLC39A10, SLC3A2, SLC40A1, SLC44A1, SLC45A1, SLC45A4, SLC46A1, SLC49A4, SLC4A10, SLC4A2, SLC4A4, SLC4A5, SLC4A7, SLC4A8, SLC5A10, SLC5A8, SLC6A16, SLC6A19, SLC6A20, SLC6A4, SLC7A2, SLC8A1, SLC8A2, SLC9A2, SLC9A7, SLC9C2, SLCO1A2, SLFN11, SLFN12L, SLITRK1, SLTM, SMARCA1, SMARCA4, SMARCAD1, SMARCD2, SMARCD3, SMC1B, SMC5, SMOC1, SMOX, SMPD1, SMUG1, SMYD1, SNRPN, SNTB1, SNX13, SNX17, SNX24, SOCS5, SORBS2, SORCS2, SP100, SP140, SP4, SPAG4, SPAG6, SPARCL1, SPATA12, SPATA18, SPATA20, SPATA21, SPATA31H1, SPATA32, SPATA6L, SPATA7, SPATC1, SPATS2L, SPDYE1, SPEG, SPIDR, SPIN2A, SPINT1, SPMAP2L, SPNS1, SPOP, SPRY4, SPTA1, SPTB, SRCIN1, SRD5A3, SREBF1, SRRM2, SSPN, ST6GALNAC5, ST8SIA4, STAB2, STAC3, STAG1, STARD8, STAT3, STAT5B, STAU1, STC1, STIL, STK31, STK36, STKLD1, STON1-GTF2A1L, STOX1, STPG2, STRADA, STXBP2, STXBP4, STXBP5L, SUGP2, SUMF1, SUMF2, SUMO3, SUPT5H, SUPT6H, SUSD2, SVEP1, SVOPL, SWAP70, SWI5, SWT1, SYNE1, SYNJ1, SYT1, SYT12, SYT16, SYT7, SYTL2, SYTL5, SZT2, TAF1, TAF1C, TAF1L, TAF2, TAF3, TAF5, TAMM41, TANC1, TARBP1, TARS2, TAS1R3, TAS2R43, TASOR2, TATDN2, TBC1D1, TBC1D10C, TBC1D14, TBC1D15, TBC1D32, TBC1D3F, TBC1D4, TBCD, TBCK, TBL1X, TBP, TBX15, TBX18, TCAIM, TCEA3, TCF19, TCF3, TCF4, TCHH, TCN1, TCP1, TECRL, TEK, TENM1, TENM3, TENT4B, TEP1, TESK1, TET2, TET3, TEX15, TF, TFAP4, TFEC, TG, TGFB1I1, TGFBR2, TGIF1, TGM1, THAP9, THOC2, THRA, THRB, THSD7A, THSD7B, THY1, TIAM1, TICRR, TIFA, TIGD3, TIGIT, TIPE2, TJP1, TK2, TLCD3B, TLE4, TLK1, TLR1, TLR3, TLR4, TLR6, TM6SF1, TM9SF2, TMA16, TMC1, TMC3, TMC5, TMCO4, TMEM108, TMEM115, TMEM127, TMEM131, TMEM161B, TMEM181, TMEM186, TMEM200A, TMEM200C, TMEM215, TMEM237, TMEM255B, TMEM37, TMEM39A, TMEM62, TMEM63A, TMEM63B, TMEM68, TMEM94, TMEM97, TMPRSS13, TMPRSS6, TNC, TNFSF4, TNIK, TNK2, TNR, TNS1, TNS2, TNS3, TNS4, TOE1, TOMM40L, TONSL, TOPBP1, TOR3A, TOX2, TP53, TP53I11, TP63, TPP2, TPSD1, TPST1, TPTE, TPTE2, TRAPPC4, TRAPPC8, TRIM34, TRIM6, TRIM8, TRIML2, TRIOBP, TRIP10, TRIP11, TRIP12, TRIP13, TRIR, TRMT13, TRPM1, TRPM2, TRPM8, TRPT1, TSEN2, TSHR, TSHZ3, TSKU, TSNARE1, TSPAN10, TSPAN12, TSPEAR, TTBK2, TTC16, TTC21B, TTC28, TTC38, TTC7A, TTC7B, TTF1, TTF2, TTLL5, TTN, TUBB2A, TUBE1, TULP1, TUT4, TWF1, TXNIP, TXNRD3, TYMS, TYW1, UBA6, UBE2D3, UBE3A, UBE4A, UBE4B, UBR1, UBR4, UFD1, UGGT2, UGT2B7, UGT8, ULK3, ULK4, UMODL1, UNC13C, UNC13D, UNC5A, UNC5C, UNC79, UPK1B, UQCC1, UQCR11, USF1, USF3, USH2A, USO1, USP19, USP20, USP24, USP25, USP28, USP31, USP32, USP33, USP34, USP38, USP42, USP8, USP9X, USP9Y, VANGL2, VARS1, VARS2, VCAN, VCL, VDR, VIL1, VIPR2, VPS13B, VPS13D, VPS26C, VPS33A, VPS37A, VSTM2L, VSTM4, VWA2, VWA5A, VWA7, VWA8, VWCE, VWDE, WASF2, WDFY3, WDPCP, WDR1, WDR17, WDR31, WDR49, WDR59, WDR64, WDR72, WDR87, WFDC5, WHR1, WIZ, WNK3, WNT2B, WWOX, WWP1, WWP2, WWTR1, XDH, XIRP1, XIRP2, XKR7, XPO7, XYLT1, YARS1, YBX2, YIF1B, YLPM1, YTHDC1, ZBBX, ZBTB11, ZBTB2, ZBTB7B, ZBTB9, ZC3H13, ZC3HC1, ZC4H2, ZDHHC13, ZDHHC7, ZFAND2A, ZFHX4, ZFP36L1, ZFPM2, ZFYVE19, ZFYVE28, ZIK1, ZMIZ1, ZMIZ2, ZMYM2, ZMYM5, ZMYM6, ZMYND8, ZNF101, ZNF132, ZNF135, ZNF136, ZNF169, ZNF18, ZNF19, ZNF208, ZNF227, ZNF229, ZNF234, ZNF257, ZNF274, ZNF277, ZNF280D, ZNF318, ZNF320, ZNF334, ZNF341, ZNF354A, ZNF395, ZNF423, ZNF44, ZNF451, ZNF461, ZNF462, ZNF469, ZNF502, ZNF517, ZNF521, ZNF526, ZNF564, ZNF569, ZNF585B, ZNF586, ZNF607, ZNF618, ZNF619, ZNF627, ZNF628, ZNF681, ZNF707, ZNF716, ZNF717, ZNF724, ZNF736, ZNF77, ZNF783, ZNF784, ZNF79, ZNF804A, ZNF827, ZNF841, ZNF875, ZNF880, ZNFX1, ZNG1A, ZNRF3, ZPLD1, ZSCAN32, ZSCAN5B, ZSCAN5C, ZSCAN9, ZSWIM4, ZSWIM8, ZYG11B, ZZEF1
